Source: Rummagene, which extracts columns of genes from supplementary tables. Genes are given as human symbols even where the study used another organism, and not in the table's order.

Genes (10): FLII, MYH14, MYH9, UACA, GSN, ACTA1, SPECC1L, MYO1C, ANXA2, LIMA1
Column: 41420_2024_1965_MOESM1_ESM.pdf-1-Gene_names; 41420_2024_1965_MOESM3_ESM.docx-0-Gene_names

Paper: PMC11061277
